Paper: PMC11156951 (part 2 of 2)
Source: Rummagene, which extracts columns of genes from supplementary tables. Genes are given as human symbols even where the study used another organism, and not in the table's order.

Column: 41467_2024_49133_MOESM14_ESM.xlsx-Sheet1-Unnamed_3
Genes (22): APOE ADAMTS17 FOXP1 DPYD CPA6 MT-ATP6 TPRG1 MT-ND3 MT-CYB MT-ND2 MYO1E CACNA1A FLT1 LINGO1 NHSL1 MT-CO2 ZBTB16 MT-ND4 MT-ND5 PTPRG GLDN MT-CO3

Column: 41467_2024_49133_MOESM14_ESM.xlsx-Sheet1-Unnamed_6
Genes (23): DPYD ACSL1 MT-ND1 MT-ATP8 NHSL1 RBMS3 PTPRG CTSD MT-CO1 MT-CO2 MYO1E MT-ND3 SPP1 IQGAP2 MT-ND5 MT-CO3 ELL2 MT-ATP6 MT-ND4 MT-ND2 TPRG1 NAMPT MT-CYB

Column: 41467_2024_49133_MOESM18_ESM.xlsx-Arterial-Supplementary_Data_15-1_DEGs_between_male_and_female_AD_patients_in_the_integrated_AD019_hippocampus_dataset_in_Arterial
Genes (339): PPM1H THSD4 SEMA3F ZKSCAN1 MVB12B CPAMD8 BSG CAMTA1 ATP10A PNISR TJP1 DCLK2 STK39 LAMA3 SPATA13 NBEAL2 BLTP1 FGD6 TLE4 APOLD1 ADAMTS9 MAP3K1 SYBU NBEAL1 PLPP1 EHD2 STXBP6 MLLT3 KLF7 DOCK9 DTNB MAP3K5 LARGE1 SLC44A1 TSPAN5 DOCK6 GCNT1 VWA8 RPL37A JCAD TNFRSF1A ICA1 BMP2K SLCO4A1 RERE ABCG2 ENG GPR85 UTY MAN1A1 SLC12A2 CHSY1 B2M ITGA6 CCDC7 PLSCR1 CDK6 FARS2 VPS54 RFTN1 TINAGL1 IFNGR1 ATP1A1 EPHA7 FUT8 PLXDC2 PLEKHG1 ANKRD29 ATP8A1 HLCS RUNX1T1 CTBP2 ACER2 AKAP9 COL4A1 PRKACB NOTCH4 CTNNA2 CAMK1D STARD4 DPP10 RHOB OCLN RDX RAB30 COBLL1 CHM RPGR SON ARHGAP12 HLA-C LPGAT1 FOS ATM MYCBP2 CPLANE1 RASSF3 ELAPOR2 RPS23 FLT1 CCDC88A CRIP2 FAM120B MYO1E TNRC6A HSPB1 KAT6B PDLIM5 NET1 SERINC5 TM4SF1 LIMS1 CLIC5 HEATR5B FNBP4 ADCY4 ARL17B LIFR LRRC32 PLCB4 MCL1 RPS24 ZNF704 GPCPD1 SH3BGRL KYNU EPN2 KDM6A TCF4 SYNE1 CRIM1 MICU3 MAGI1 MTSS1 STARD8 LRMDA ITGA5 ACTN4 ITIH5 VWF RIMKLB FES HLA-A ZNF532 JAG1 MBNL2 SAMD4A STAT1 SCMH1 ZSWIM5 EHBP1L1 CYYR1 KANK1 HSPA1A DUSP1 ARL15 TBL1X RNPC3 TMEM132C SUMF1 WWTR1 SGMS1 SLC16A14 ARNT2 APBB2 SCN2A PHLPP1 GALNT18 STK38L CIRBP IL4R FRYL DNM3 KIAA1671 PLP1 RUNDC3B PCDH11Y NR3C2 ARID5A TLN2 KLF12 ITGB1 ABLIM1 HECTD4 DHFR MAML2 CDC14A FNBP1 TAMALIN MYO10 PKD2 PIP5K1C LRRK2 PARP14 PARP9 RPL27A SEMA6B SLC39A8 AFAP1L2 UXS1 EBF1 QKI MGAT5 STIP1 PHKB PCDH9 OTUD7B DNAAF9 DST SYNE2 EGFL7 TOX SLC16A1 IL18R1 NAALADL2 DPH6 RPRD2 KIAA1549L CPT1A TANC2 USP54 RASSF8 NALF1 SECISBP2L MAP4K4 RPL34 LMO2 HLF CADPS2 ADAMTS1 VIM PALMD VCL RELL1 CCAR1 NRG3 GAB1 SLC39A10 RPL39 ELOVL7 RAPGEF3 PARD3 SEC14L1 PTPRB IL1RAPL1 STOM PARD3B ACTB PRPF18 SLFN12L L3MBTL4 SLC12A6 TNS2 PTAR1 SNRK TANK PRP4K ATG5 RORA PTBP1 IFITM2 GLCCI1 INSR PRKCH TUT4 ADGRF5 TAB2 MCTP1 RPS27A DENND2C TFRC CLU FOXP1 MAP3K8 STOX2 ST6GAL1 FKBP5 ZC3H12B NEBL CSGALNACT1 PLCL1 OGA LAMB2 SHC2 NEMF HLA-B DDX5 DNAJB1 PICALM SPTBN1 RBM25 PRKN S1PR1 SNED1 EML1 PRKG1 MCC TEK HERPUD1 ARMC8 PROM1 CEMIP2 NRP2 AUH SUCLG2 DLG2 STAT3 GRB14 NRG2 ANKRD36 HSPA1B SOX13 PGM5 KIAA1328 SCP2 FLI1 CNTNAP3B IFI44L NR3C1 PLXNA2 EPSTI1 RPL3 NBEA TNFSF10 SPARCL1 MYH9 MOB3B SLCO1A2 LDLRAD4 CCDC3 ANKRD36C FOSL2 GFAP NPDC1 PRTG AGAP1 DACH1 CHN1 RIMS2

Column: 41467_2024_49133_MOESM18_ESM.xlsx-Astrocytes-Supplementary_Data_15-2_DEGs_between_male_and_female_AD_patients_in_the_integrated_AD019_hippocampus_dataset_in_Astrocytes
Genes (114): LRIG1 SAMD4A GFAP GRIP1 TNC HEPACAM AK3 ADD3 PHYHD1 EFEMP1 KCTD8 TNRC6A HSPH1 KDM6A ITPKB USP9Y ROBO2 COL21A1 FTH1 PAPOLA MAOB FAT3 ERBIN MGST1 PTPRD HMGB1 RYR3 MT3 ANKRD36 DDX3X RFX4 NTNG1 REV3L HYDIN LRRTM4 DTNA CPE CCDC85A DNM3 ATP9A GRIA1 DKK3 SERPINE2 SLCO3A1 RHOBTB3 ANKDD1A SLC35G2 CD44 DGKG ATP1B2 COL5A3 SMAD9 NLGN4Y HSP90AA1 SHPRH FOXP1 DPY19L1 HPSE2 PRRX1 CDH10 NRXN3 SOX2 STXBP6 FKBP5 BLTP1 DHFR KANK1 IL1RAPL1 MTSS2 IRAG1 STK32A GLUL DAPK1 SPARCL1 PRKAG2 PALS2 ACACB ATP2C1 CTNNA3 PFKFB3 PRKG1 NHSL1 TAB2 RASL12 RNF220 P4HA1 TXNIP PDE8B UTY SON SDC4 DPP6 SESN3 ANKIB1 PITPNC1 NTRK3 GJA1 OSBPL11 EFNA5 SLC38A1 SOBP GPC4 MBP KCNN2 FHOD3 ACSBG1 ST6GAL1 SLC25A18 PCDH9 PLP1 SYNE1 DOCK10 TTN SHTN1

Column: 41467_2024_49133_MOESM18_ESM.xlsx-Capillary-Supplementary_Data_15-3_DEGs_between_male_and_female_AD_patients_in_the_integrated_AD019_hippocampus_dataset_in_Capillary
Genes (366): EXOC6B NPAS3 NR3C2 IER2 SENP6 WDPCP ACVR1 LCORL KALRN UTY B2M DCLK2 CPQ WSB1 PICALM PDCD4 TNRC6A PCMTD1 PLXNA2 MOB3B ITM2A STARD8 NRG3 NECTIN2 KANK1 GAB1 CTNNA2 PDE10A PCDH11Y DLG2 RHOB HSPA1B GLCCI1 SPARC CREM HLA-B KLF2 C2CD5 HSPH1 ADAMTS9 AKAP9 LARGE1 CAMTA1 NRP1 MYO10 AGAP1 MAML2 TCF4 MPZL1 HLF LRRK2 RPL10 SNED1 LIMA1 SENP7 PRKACB HSD17B12 FN1 FGR SLCO4A1 APCDD1 PGM5 NRP2 ABLIM1 CPNE8 PCDH9 ST6GALNAC3 PRTG TSHZ2 NET1 DACH1 RASSF3 ATP9A FLI1 DNAJB1 TAMALIN TM4SF1 APC TSPAN5 ITIH5 ST8SIA4 NBAS SYNE2 SEMA6A PARD3B MARCHF3 SLC39A10 PHF3 NPDC1 ZNF385B PITPNC1 ADGRF5 PLPPR4 CYYR1 ABCG2 LOC128966632 MIDN VPS36 MT2A FRY APBB2 NES STK39 FKBP5 RIPOR1 BCAR3 ZC3H13 GUK1 TAB2 TRPM3 SOBP TNS2 RIMKLB SGMS1 NALF1 WWTR1 MLLT3 UBR2 ZFX MAP3K8 LONP2 MX1 SLTM CHST15 XAF1 QKI MINDY2 ZNF91 DOCK6 MAPKAP1 FOSL2 CHD9 SEMA6B TINAGL1 SLCO1A2 CRADD STAT3 DUSP1 ZNF704 ATP10A PROM1 SKIC3 LRMDA NBEAL2 APOLD1 LIFR MFHAS1 TBL1X ARHGAP12 CEMIP2 TUT4 WDR13 ZNF423 USP54 NDRG1 GLIS3 IL4R ZC3H12B FLT1 IL18R1 ICA1 YBX3 SPTBN1 IFI44L MCU PARD3 SPATA13 AKAP12 VCL SHLD1 ANKRD36C FARP1 BPTF DHFR ELP4 CACHD1 NR3C1 PKD2 IGF1R PLEKHG1 LDLRAD4 SORBS2 TMEM132C BLTP1 RELL1 RBMS2 NR4A1 CLEC3B FAXDC2 RAPGEF3 PALMD MBP SRGAP2C DPYD SPARCL1 PNISR CUL5 JCAD ATOH8 DDX5 RAP1GDS1 RPGR CWF19L2 ARNT2 FGD6 NHS CD2AP ADGRL4 HMGB1 PTBP1 IFI44 PBX1 MAOA FAM120B BACE2 CPLANE1 SLC19A3 ST6GAL1 SPOCK3 DOCK9 UBE2D3 LAMA5 CPT1A DENND2C ARL15 EPSTI1 LMBRD1 DOCK7 SLC16A1 SYNE1 PRP4K PLXND1 MTMR3 SERINC5 FAM117B MAN1A1 HSPA1A LMO2 MAML3 STOX2 CERT1 RCSD1 UBC CCDC186 STXBP6 INSR NLRP1 EML1 TNXB PDE3B IFNGR1 HLA-A HSPB1 TGFBR3 MCL1 NOTCH4 SLC38A2 FOXP1 ITGA6 SLC2A3 GULP1 SMAD9 KDM6A EBF1 PPM1H MYCBP2 TOX EGFL7 GPR85 KIAA1328 SLC12A2 ELOVL7 DPP10 TJP1 MAPK14 MSH3 ELAPOR2 PRKCH HIBCH SUMF1 ANKRD36 PLSCR1 LAMA3 RORA VPS41 EPC1 SHC2 ID3 CLIC5 IFITM2 IL33R GPCPD1 RPL3 GALNT17 AUH PARP14 RUNDC3B VWF CCDC88A SLC44A1 PLP1 PLCL1 KIAA1671 IL1RAPL1 SHANK3 KAT6B MAP3K1 CTNNB1 SEC14L1 CGNL1 JAK2 NEMF CLU CMIP SLFN12L KIFAP3 CHSY1 COBLL1 SLC39A8 LAMA4 LAMA2 ZSWIM5 CD34 CNTNAP3B PGR LPGAT1 KLF12 NKTR MICU3 NEBL MYH9 THSD4 VIM KIAA1549L RUNX1T1 RBM25 SPRY3 ENG L3MBTL4 RASSF8 MAP3K5 NCALD LRATD1 TFRC PIK3CB LYST ADGRL3 LMCD1 RPS14 MGAT5 ANGPT2 ZKSCAN1 CEP192 NBEA GPD1L RHOBTB1 STOM GFAP DNM3 PRKN LAMB2 ZNRF3 MXI1 MBNL2 NOVA1 ACTB

Column: 41467_2024_49133_MOESM18_ESM.xlsx-Ependymal-Supplementary_Data_15-4_DEGs_between_male_and_female_AD_patients_in_the_integrated_AD019_hippocampus_dataset_in_Ependymal
Genes (10): GYG2 NBEA ROR1 MATR3 TOB1 USP9Y EFHC2 NRXN1 NLGN4Y UTY

Column: 41467_2024_49133_MOESM18_ESM.xlsx-Fibroblast-Supplementary_Data_15-5_DEGs_between_male_and_female_AD_patients_in_the_integrated_AD019_hippocampus_dataset_in_Fibroblast
Genes (102): NTM GPCPD1 POFUT3 RAB30 CACNA2D3 USP9Y ARHGAP21 CAMK1D SHTN1 ANK2 SHROOM4 SGCD CTNND2 NALCN AP3B1 CENPP PPP2R2B KHDRBS3 PLCL1 ADAMTS12 SORBS2 HSPA1B LRP1B KDM6A SETBP1 CEMIP ARHGAP10 PCDH9 NLGN4Y ABCA1 PARP14 ST18 IGF1R PBX1 SCD5 CHN2 PNISR CDC42BPA ABCA10 PPM1H RBMS3 ABCA8 PDZD2 PLP1 TGFBR3 GLUL HCN1 CACHD1 ITGA8 AK5 ATP1B3 FRMD5 CADM2 CDH20 DST SLC24A2 DOCK10 CPE TXNIP SLC44A1 USP53 DACH1 LSAMP PTN NID2 TSPAN5 ANKRD36 APOD HSPA1A SLC16A12 DNM3 TENM4 HMGB1 PER1 GIGYF2 ST6GALNAC3 MDFIC CBLB ABCG2 DHFR SPON1 ADAM33 MOB3B SPOCK3 FKBP5 AKAP6 IQSEC1 LAMA2 ARNT2 UTY DLG2 ADGRF5 IFI44L PTGDS BLTP1 ZBTB16 DUSP1 KIAA1328 ZEB2 PREX2 FRMD4A NPAS3

Column: 41467_2024_49133_MOESM18_ESM.xlsx-Microglia-Supplementary_Data_15-6_DEGs_between_male_and_female_AD_patients_in_the_integrated_AD019_hippocampus_dataset_in_Microglia
Genes (143): PAG1 MS4A7 LRP1B CD163 CELF2 PTPRJ RBPJ SCIN CLU SHTN1 KCNK13 STAB1 NAALADL2 MCTP1 SPARCL1 PLSCR1 UBASH3B SDCBP SORL1 NUAK1 ARHGAP17 MAP4K4 NPAS3 KHDRBS3 C3 LYVE1 JDP2 P2RY12 PLP1 GLDN MRC1 SLC44A1 BHLHE41 RNF150 OXR1 PLXDC2 MGAT4A PADI2 RTTN EPB41L2 UTY HIF1A RASAL2 MEF2A LPAR6 FTH1 FMNL3 FKBP5 IL6ST FOXN3 PLD1 ATP1B3 CYRIA RNF144B RASSF8 MOBP ACSL1 FYB1 LHFPL2 PCM1 IL1RAPL1 TAB2 ERBB4 COLEC12 PFKFB3 IFNGR1 BIN1 RASSF2 SFMBT2 LINC02798 LRRC8C LRCH1 SRGN GAREM1 CTBP2 CREM TTLL7 GPM6B CTSB DPYSL2 MAP3K8 PHLPP1 DLG2 DHFR NAV3 SPOCK3 DOCK10 LPAR1 CACNA1A CTNNA3 ST6GAL1 CYFIP1 SEC14L1 NCK2 FMN1 C1QB DOCK8 DSCAM ITPR1 BLNK LRRK1 USP9Y PPP2R2B PLXND1 GNA13 PRKCA ST18 MAP3K5 AGFG1 GCNT2 TNFRSF1B SYNDIG1 IPCEF1 APBB1IP PLCL1 PBX1 ATP2C1 KCNQ3 ZFP36L1 PCDH9 NAV2 DST UBXN2B SLC24A2 NAMPT IKZF1 F13A1 CCDC88A GLCCI1 KCNMA1 CYBB LPCAT2 A2M HMGB1 ALCAM ADAM10 IQGAP2 RUNX2 GFAP HS3ST4 CTNND2 ARHGAP25 GALNT1

Column: 41467_2024_49133_MOESM18_ESM.xlsx-Oligodendrocytes-Supplementary_Data_15-8_DEGs_between_male_and_female_AD_patients_in_the_integrated_AD019_hippocampus_dataset_in_Oligodendrocytes
Genes (46): HMGB1 FCHSD2 PIP4K2A SORCS2 HSP90AA1 NLGN1 CALN1 PRUNE2 SGK1 CDK19 BCL2 COL4A5 ERBB4 RYBP DPP6 PLP1 NRXN3 RHOBTB1 CSRP1 QDPR ABCA6 SEM1 NCAM2 PALM2AKAP2 SCD KCNMB4 ANO4 UTY CNTNAP2 PTPRM RUFY3 PDE1A ADGRB3 KCNIP4 LAMA2 MAP1B ERBIN HAPLN2 CADM2 TNIK PPFIA2 DHFR OTUD7A FKBP5 PDE4D MDGA2

Column: 41467_2024_49133_MOESM18_ESM.xlsx-Pericyte-Supplementary_Data_15-10_DEGs_between_male_and_female_AD_patients_in_the_integrated_AD019_hippocampus_dataset_in_Pericyte
Genes (239): BLTP1 AUH HSPB1 POU6F2 MYO1B CD81 CLYBL RFTN1 JAKMIP2 RHOB SLC19A1 LRIG1 KLF8 APBA1 BICD1 SGIP1 GRID2 EGFL7 MPPED2 FMNL2 HLF DDR2 KLF2 BABAM2 ADARB2 TTC14 PTBP1 ARHGAP44 MGLL ROR1 PRKN DCLK2 ARHGAP26 CACNA2D3 JAZF1 INF2 ADGRL3 MITF AMOTL2 NDRG2 HES4 MEF2C NPAS2 GRK3 ADAMTS9 RANBP3L MYOM1 SUMF1 SLC12A7 ADGRD1 TSC22D3 ENPEP HIGD1B PALD1 PBX1 FBXL17 CEBPB FHL5 EYA1 PEAR1 HSPA1B ZEB2 COLEC12 NTM FRMD3 PSD3 GPCPD1 ITSN1 RGL3 SH3BGRL2 PTN SORBS2 SH3KBP1 TNS2 CDC42BPA GRID1 MAML3 LGALS1 LENG8 MYO15B SMTN SNRK ISYNA1 CCDC7 CPT1A TRPC3 SLC20A2 REV3L ARPC1A CYSLTR2 NTRK3 ELAPOR2 PDE1A HIP1 CPM CSPG4 ANK2 SLIT3 DOCK5 KCNE4 CEP350 UBC STAC SELENOW BGN PGF CCDC102B SESN3 LSAMP MPRIP PNISR ACTB ARL17B DTX3 SLC6A12 ERBB4 CRADD PDZD2 IGF1R ARHGEF7 ATP1A2 IFITM3 AGRN NCALD GALNT18 NFASC HIF3A CADM2 CDH11 DOCK6 PTH1R C11orf96 LTBP1 FAM13C RERGL DPP10 SYNE2 SLC38A2 LOC124905135 CNTN6 ADAMTS10 STAT3 SORBS1 RGS6 LRMDA FOXN3 NR3C1 COBLL1 YBX3 QKI PLCL1 SCD5 RBM20 ETV6 GRM8 PER1 SEMA6D CRISPLD2 ANKRD36C DACH2 SLC6A1 SERINC5 PITPNM2 MICU3 PCDH9 RNF150 FKBP5 FRZB EDNRA USP12 DNAJB1 JUND RAD51B ZBTB16 DIP2C KIRREL1 COXFA4L2 INPP4B CRIM1 CNNM2 AKAP9 HEYL SH3RF1 ANKRD36 KDM6A UTY DYNC1I1 ELL2 LMO3 UACA NRG2 ADAM33 ATP1B3 LAMB2 APOD SECISBP2 SIK2 CACHD1 MBP NTN1 SUCLG2 ITGB5 GFAP PLXDC1 ITPR1 TNS3 PPM1E DDX5 TCAIM ZFX RUNX1T1 DHFR NPAS3 TTN GPC5 DST PRELP CDH6 LRRC8C KCNB1 TMEM51 ENOX1 HSPA1A MLLT3 AVL9 ZNRF3 PLP1 PLCL2 DNAJC10 RUFY3 PRKAA2 EEF1A1 DLGAP1 PIP4K2A SLC44A1 NOTCH3 PLCB4 ANO10 ABCA1

Column: 41467_2024_49133_MOESM18_ESM.xlsx-smooth_muscle_cell-Supplementary_Data_15-11_DEGs_between_male_and_female_AD_patients_in_the_integrated_AD019_hippocampus_dataset_in_Smooth_muscle_cell
Genes (121): DNAJB1 TMEM135 PIP5K1B RBMS3 PPM1L IGF1R SLC44A1 EDNRA UTY CLU PDE4B MON2 PRUNE2 XPO1 UBA2 PLA2R1 PPP2R2B SYNE1 KCNMA1 NTN4 LDB3 CWF19L2 JAK2 THRB BHLHE40 PLP1 SORBS1 UBR2 AOPEP CSRP1 SLMAP ARL17B FMNL2 DIP2C AKAP9 MAML2 PSD3 NKTR FOS GPC6 ZFP36L1 ADAMTS9 BPTF KCNAB1 PDE4C AEBP2 HSPA1A NAV2 DST SYNE2 RBM20 EGFL7 PLXDC2 RASSF3 PWWP2A ISYNA1 PRELP ACTG1 GFAP COL14A1 TNRC6A PPP2R5A H3-3B ATP1B3 LDLRAD4 RPL10 SPARCL1 FKBP5 ANKRD36 ACTA2 CADM2 TNS3 BRWD1 ITGA1 ANTXR1 CPM CALM1 ZBTB16 ADIRF SIPA1L1 DOK6 NPAS3 GALNT18 KDM6A CHD9 ZFHX3 TAGLN ATM PDE1A SOX5 HMGB1 VIM FAM13C COL5A2 UNC13C DHFR EXT1 HIF3A ANKRD36C TXNIP SLC38A2 PER1 PLS3 ETV6 LUC7L3 IGFBP5 PCDH9 WSB1 PNISR ACTB GRM3 DGKB PBX1 ANKS1B CRISPLD2 PDE1C LTBP1 EEF1A1 CACNA1C PDE4D DOCK10

Column: 41467_2024_49133_MOESM18_ESM.xlsx-Tcell-Supplementary_Data_15-12_DEGs_between_male_and_female_AD_patients_in_the_integrated_AD019_hippocampus_dataset_in_T_cells
Genes (7): PLP1 UTY USP9Y ASH1L KDM6A CLU CHN2

Column: 41467_2024_49133_MOESM18_ESM.xlsx-Veinous-Supplementary_Data_15-13_DEGs_between_male_and_female_AD_patients_in_the_integrated_AD019_hippocampus_dataset_in_Veinous
Genes (568): KLF4 HSPA1B LOC124900173 STARD8 SLC12A2 GCC2 RHOBTB1 SCLT1 NRXN3 KCTD3 CACHD1 ZFX ARID4A FOSL2 VCL RAPGEF2 SETX TNPO1 CNTLN ABCG2 SPTBN1 MGST2 ST8SIA6 CD2AP NPDC1 SHC1 SHC2 RIMS2 VMP1 GNB4 DPP10 RFTN2 BMPR2 RAPGEF3 ST6GAL1 MT2A MINDY2 STAT1 MYO10 UPF3A PSMA1 FOS BABAM2 RPL34 TCF4 DUSP1 BBS9 IL33R USP54 PARP14 KIAA1671 PHACTR1 ICA1 MVB12B RPS9 PCDH9 CRIP2 ZNF423 CHST15 RGL2 GSDMD HLA-C OFD1 RAMP3 FOXN3 MXI1 ZNF704 B4GALT5 STOX2 PTPA KIAA1328 KDM6A EPSTI1 MCAM FNIP2 ANKRD28 TUBB6 ARHGAP26 LRRC28 HOMER2 LRRC8C LAMA2 CLU IFNGR1 BCAR3 RAD51B PRMT2 RALGAPA2 KIF1B HERPUD1 HYAL2 CLEC3B SLCO4A1 XPR1 RHOB SECISBP2L STXBP6 CASKIN2 NRG3 HERC2 ZNF385D TLE1 GOLGA4 PTP4A3 TMEM132C PLPPR4 SKIC3 ZC3H12B CDH11 CEMIP ID3 COBLL1 HSPA1A FRYL ATN1 TNS2 CRADD SUMF1 KIAA0319L FGD6 PIK3CB DENND4C NT5DC1 MAGI2 KLF12 MYRIP NR3C1 AKAP9 NNT DLG2 RAPH1 RCSD1 CCDC7 STOM ZKSCAN1 TBL1X ARHGEF28 B2M NAV2 ANKAR SLC1A7 FBXO34 DDX60L PLCB4 OGA NRP2 CGNL1 ACACB AGO4 SPARCL1 PPIP5K2 UTRN GPD1L TNFAIP1 ARHGAP20 STAU2 TBC1D12 NRG2 MICU3 CDC14A RBMS3 RCOR3 SLCO3A1 ITGA5 PTCHD4 YBX3 APPL1 NALF1 ZFP36L1 RNF180 FLI1 IL1RAPL1 REPS1 NLRP1 GPCPD1 CEP290 CLASP2 ACVR1 MAOA MTSS1 ABCG1 IGF1R SBNO2 KIFAP3 CMIP GFAP TSPAN5 TNFRSF1A MPHOSPH8 SYNE1 PITPNC1 CD93 SUSD6 TMEM260 SLFN12L FBXL7 SEMA3F ANO2 MX1 THSD4 SYNE2 TOX LDLRAD4 FOXP1 HLCS MAML3 PKN3 ATOSA ADAMTS1 CWF19L2 LY96 MTM1 RPL35 PTPRB WSB1 IFI44 NUAK1 FNBP1 RORA CHM ADGRG1 ELMO1 KAT2B NSUN6 DOP1A ZFHX3 RUNX1T1 FKBP4 COL4A1 ARHGAP18 RPS14 HLA-B MCTP1 CPE RIGI AGAP1 PARD3B EPB41L5 VEZT MT1M TAMALIN TCF7L1 SSBP2 SLC39A8 ITGA6 IFI6 NKTR A2M CD59 BRWD1 UPP1 KLF2 PLEKHG1 ARL17B ITGA10 MYH9 PALMD FBXL17 PLEKHA5 DNAJB1 PRKACB DNAAF9 TPR R3HDM1 CAMTA1 TMSB4X GRAMD1A TLE4 VWA8 NOS3 CPQ LRRK2 NAP1L1 MAP4K4 GALK2 IFI44L LOC128966632 SNED1 CPT1A MAN1A1 APOLD1 KLHL20 EML1 IFITM2 IER2 SCAI NCOA1 NXN BHLHE40 GAB1 ADGRG6 CNNM2 TSHZ2 NAALADL2 FAXDC2 OPHN1 CDC14B NFKBIZ IFI27 AP3S1 PDE4B KALRN ADGRL3 LEPR HSPG2 MSN LDLRAD3 TXNIP SLCO1A2 ANO10 SORCS2 SAMD5 DTNB SPOCK3 PGM5 PDLIM1 PRTG RPS6KC1 SHANK3 SOCS3 PTPRJ EGLN1 CLIC5 RERG FOCAD EGFL7 COL4A2 MARCHF3 TFRC WDPCP SPATA13 SDK1 PRKN SLC16A1 PDZRN3 SH3BP2 AFAP1L2 NHSL2 SCAMP1 TBC1D8 GALNT15 ACTB MPZL2 ATP10A DIP2C OCLN LAMA5 RALGAPA1 RPL9 TINAGL1 RARB RELL1 SLC12A6 FAM167B PXN ADCY4 PITPNM2 ATP9A GALNT18 CCDC186 TNFSF10 STRBP GPATCH8 RASA2 APC PGR KANK1 NBEAL2 SLC26A2 RNPC3 ARNT2 ST6GALNAC3 SOCS2 FBXO21 VPS36 CPLX1 SLC38A2 HLA-A ABLIM1 SORBS2 HIF1A RUNDC3B NOTCH4 PROM1 PLCL1 LIFR ANKRD36 ARFIP1 RPL3 CELF2 MGAT5 RBPMS NRP1 PALM2AKAP2 STK39 HLF ABCC4 ZNF532 N4BP2L2 SLC7A5 MYO6 PER1 CADPS2 HIPK3 SH3D19 HEATR5B PLCB1 DCLK2 LOC124908456 SRGAP2C THSD7A CARHSP1 ARID5A TJP1 PDE10A DGKE SEMA6B MYCBP2 SLC52A3 ADGRL2 FKBP1A ENG DDX60 UBN2 L3MBTL4 STIP1 PTPRM IFIH1 BMP2K HSPB1 GLCCI1 STARD4 KYNU ANKRD36C DHFR MIDN SLC44A1 RNF130 BCKDHB LAMB2 PNISR DPH6 ACKR1 JAM2 ATP10D AFF3 INSR FKBP5 SLC39A10 NAMPT STX7 NEBL SPARC RASIP1 SOBP ITIH5 SERINC5 GALNT17 AUH IBTK SCP2 FN1 PLP1 XAF1 KDM7A VIM LYST ARL15 PTAR1 NET1 IL4R SP100 MRTFB ODF2L CERT1 RASSF3 UTY NHS SEMA6A TAB2 UBE2D3 PCM1 SNRK ARHGEF3 RIF1 SGMS1 USP25 LPGAT1 MAGI1 PDE3B QKI EIF1AX OSBPL3 TBC1D15 CDK6 MLLT3 CYYR1 EXOC6B JAK2 MDFIC MBNL2 PCDH11Y CREB5 TRPC6 PTMS ZFP36 MCF2L PRELID2 SH3BGRL DEPP1 NR3C2 PHACTR2 FES ABL2 SH3RF2 EXOC6 MSH3 TMEM87A STAB1 MAP3K1 KAT2A ARHGAP12 ELAPOR2 KLF7 METTL15 DEPTOR GUK1 KIAA1549 PLSCR4 CCDC88A RABGAP1 RASSF8 MAML2 BACE2 ZNF385B PLA2G4A RPS23 LAMA3 NES IL18R1 KIF26B ITM2A TNXB JCAD SNTG2 APBB2 RIMKLB DST BDP1 UVSSA HECW2 FLT1 TNRC6A MOB3B KHDRBS2 EPC1 SAMD12 SHLD1 ADAMTS9 NCK1 DNM3 PHF3 MICU2 PPM1H DDX5 MTUS1 TM4SF1 MCL1

Column: 41467_2024_49133_MOESM19_ESM.xlsx-Astrocytes-Supplementary_Data_16-1_DEGs_between_male_and_female_AD_patients_in_the_integrated_AD035_MTG_dataset_in_Astrocytes; 41467_2024_49133_MOESM19_ESM.xlsx-Microglia-Supplementary_Data_16-5_DEGs_between_male_and_female_AD_patients_in_the_integrated_AD035_MTG_dataset_in_Microglia
Genes (70): HS3ST4 UTY GNA13 HLA-B CD83 ST6GALNAC3 ENO4 KDM5D KDM6A CSGALNACT1 CPA6 ARID5B CBLB NAV3 USP6NL ANKUB1 B2M HSPB1 DDX5 RPS4Y1 CLEC2B OLR1 SHOC1 MGAM CHI3L1 P2RY12 APOE PRKCA USP9Y FAM177B SLC2A3 PLIN2 DUSP1 ABCC4 HSP90AA1 NAMPT BIN1 GLUL ACSL1 CEBPD NLGN4Y SPP1 DLEU7 ITPR2 TPRG1 CSF1R FOXP2 DDX3Y PDGFB SAT1 PAQR3 RAB11A CA8 HSPA1B ITGA9 SRGN GBE1 ZFX RGS1 HSPA1A OPRM1 NHSL1 FTH1 MAN2A1 TMEM163 PUDP RBMS3 UBC RNF144B PALD1

Column: 41467_2024_49133_MOESM19_ESM.xlsx-Endothelial-Supplementary_Data_16-2_DEGs_between_male_and_female_AD_patients_in_the_integrated_AD035_MTG_dataset_in_Endothelial_cells
Genes (126): SLC6A6 PLCB4 RGCC USP9Y GIMAP4 CALM1 KCNIP4 MT-ND4 LDHA RASGRP3 CDH2 ADIRF S100A6 ZFX ARID5B NMD3 NALF1 SORBS1 TSHZ2 CSGALNACT1 LAMA2 NFKBIA DUSP5 OAZ1 PLOD2 CCNY MT1X SUMO2 GPCPD1 MT2A LRRTM4 MT-CO2 CA4 NDUFA12 MT-ATP6 SRGN ARHGEF7 MT-CYB ELF1 SNTG2 EIF1AX HNRNPD SLC38A2 MT1E XAF1 B2M FAM117B NLGN4Y EPS8 AFF3 GNG11 MARCHF3 IER3 MT-ND1 RPLP1 TRPM6 KCTD12 STAU2 PCDH11Y SOX18 TMEM123 HSPB1 SULF2 ADGRG6 FAU CACNA1C CCN2 KIAA1217 AKAP12 MT-ND3 INSR MT1M ID1 MRPL1 HERPUD1 KDM6A CDA MTUS2 TSC22D1 ADGRL3 IL6R HIPK3 FGFR1 VAMP5 DDX3X LARGE1 SOBP HLA-E CP CCNYL1 PITPNM2 KIAA1671 ANKRD37 ABCA1 ADAMTS1 PFN1 MTSS1 PLCG2 DDX3Y ARRDC3 MT-ND2 RHOJ BACH2 BACE2 RPS4Y1 KDM5D H2AC6 CNNM2 CDK8 TNS1 RAPGEF5 CFH ANGPT2 SDCBP TUBA1B PDE7B UTY CD34 STC1 SLC3A2 MT-CO3 ZIC1 SLC7A1 HIVEP2 PDXK FN1

Column: 41467_2024_49133_MOESM19_ESM.xlsx-Excitatory_neuron-Supplementary_Data_16-3_DEGs_between_male_and_female_AD_patients_in_the_integrated_AD035_MTG_dataset_in_Excitatory_neurons
Genes (14): PLCG2 KDM5D MT-ND3 MT-ND4 MT-CO3 ZFY UTY NLGN4Y USP9Y MT-CYB RPS4Y1 DDX3Y MT-ATP6 PCDH11Y

Column: 41467_2024_49133_MOESM19_ESM.xlsx-Inhibitory_neuron-Supplementary_Data_16-4_DEGs_between_male_and_female_AD_patients_in_the_integrated_AD035_MTG_dataset_in_Inhibitory_neurons
Genes (7): USP9Y UTY PCDH11Y KDM5D PLCG2 NLGN4Y DDX3Y

Column: 41467_2024_49133_MOESM19_ESM.xlsx-Oligodendrocytes-Supplementary_Data_16-6_DEGs_between_male_and_female_AD_patients_in_the_integrated_AD035_MTG_dataset_in_Oligodendrocytes
Genes (29): MDGA2 LRRTM3 KDM5D COL4A5 SVEP1 DCC NEDD4L PTPRN2 GCNT1 GRID2 KCTD8 PTPRM B2M DDX3Y LAMA2 PDE1A UTY USP9Y KCNIP4 ADGRL3 CCSER1 ZFX NLGN4Y ENO4 ZFY RPS4Y1 KDM6A FTL ANKUB1

Column: 41467_2024_49133_MOESM20_ESM.xlsx-Astrocytes-Supplementary_Data_17-1_DEGs_between_male_and_female_AD_patients_in_the_integrated_AD048_PFC_dataset_in_Astrocytes
Genes (10): LCNL1 KDM6A DDX3Y CD99 ZFY NLGN4Y USP9Y KDM5D RPS4Y1 UTY

Column: 41467_2024_49133_MOESM20_ESM.xlsx-Endothelial-Supplementary_Data_17-2_DEGs_between_male_and_female_AD_patients_in_the_integrated_AD048_PFC_dataset_in_Endothelial_cells
Genes (24): FAM110D ZFX CACNA1C KDM5D FRY MT1X NALF1 RPS4Y1 PLPP1 TIMP1 CEBPD SNTG2 MAGI2 BSG PCDH11Y GALNT17 KDM6A UTY DDX3Y CD99 USP9Y IFI44L TSHZ2 NDRG1

Column: 41467_2024_49133_MOESM20_ESM.xlsx-Excitatory_neuron-Supplementary_Data_17-3_DEGs_between_male_and_female_AD_patients_in_the_integrated_AD048_PFC_dataset_in_Excitatory_neuron
Genes (10): DDX3Y RPS4Y1 NLGN4Y HSPB1 HSPA1A USP9Y UTY KDM5D ZFY PCDH11Y

Column: 41467_2024_49133_MOESM20_ESM.xlsx-Inhibitory_neuron-Supplementary_Data_17-4_DEGs_between_male_and_female_AD_patients_in_the_integrated_AD048_PFC_dataset_in_Inhibitory_neuron
Genes (8): NLGN4Y ZFY USP9Y PCDH11Y DDX3Y KDM5D UTY RPS4Y1

Column: 41467_2024_49133_MOESM20_ESM.xlsx-Microglia-Supplementary_Data_17-5_DEGs_between_male_and_female_AD_patients_in_the_integrated_AD048_PFC_dataset_in_Microglia
Genes (11): UTY KDM6A KDM5D RPS4Y1 HSPA1B NHSL1 FOS HSPA1A NLGN4Y USP9Y DDX3Y

Column: 41467_2024_49133_MOESM20_ESM.xlsx-Oligodendrocytes-Supplementary_Data_17-6_DEGs_between_male_and_female_AD_patients_in_the_integrated_AD048_PFC_dataset_in_Oligodendrocytes
Genes (11): KDM6A USP9Y NEDD4L UTY ABCA6 NLGN4Y LAMA2 COL4A5 DDX3Y KDM5D ZFY

Column: 41467_2024_49133_MOESM24_ESM.xlsx-Data_3_Fig_3F-Data_3_Scaled_expressioon_value_for_heatmap
Genes (18): NPY GJA1 SCN1B MT1F GADD45B DEPP1 TESPA1 SREBF1 CPNE6 COX7A1 SERPINA3 HAMP CARTPT F3 ID4 IFITM3 EDNRB MT1G
